Paper: PMC3459404
Gene lists read by software from the paper's tables and supplementary files (Rummagene). Names were converted to human gene symbols, whatever the organism studied; row order is not kept.

Column: gmb-35-3-567.nxml--TF_family_matrix
Caption: new or lost transcription factor binding sites in the presence of these linked SNPs (**Table 4**)  Loss or gain of transcription factor (TF) binding sites as predicted by Genomatix for IL13rs20541 or SNPs in linkage disequilibrium. The loss or gain was predicted to occur in carriers of the rare allele compared to the common allele (common allele → rare allele). The similarity scores for the core and matrix sequences represent the similarity between expected TF binding sites (the core TF binding sequence and the TF family binding sequence) and the corresponding sequences altered by the indicated SNPsMIF1EN1CTCFZNF76_143DICEMYBL1AML3MYODXBP1PARAXISUSFMYT1LBHLHB2MITNMYCHREHIF1
Genes (11): BHLHE40, CTCF, EN1, HIF1A, MYBL1, MYCN, MYOD1, MYT1L, RUNX2, TCF15, XBP1
